Paper: PMC12625707
Gene lists read by software from the paper's tables and supplementary files (Rummagene). Names were converted to human gene symbols, whatever the organism studied; row order is not kept.

Column: 12974_2025_3549_MOESM1_ESM.docx-10-Supplementary_Table_11_Surface_markers_tested_and_their_functions_in_monocytes_and_monocyte-derived_cells_2; 12974_2025_3549_MOESM2_ESM.docx-10-Supplementary_Table_11_Surface_markers_tested_and_their_functions_in_monocytes_and_monocyte-derived_cells_2
Genes (9): CD86, CD209, FCGR1A, MRC1, CX3CR1, CD163, ALCAM, THBD, CCR2
